Source: Rummagene, which extracts columns of genes from supplementary tables. Genes are given as human symbols even where the study used another organism, and not in the table's order.

Genes (13): HNF1A, CD274, CD4, CD14, CD8A, KRT7, GATA3, TNFRSF8, IDO1, IL6, TBX21, IL3RA, ITGB3
Column: res-0001.nxml--Antibody

Paper: PMC8018216
